Source: Rummagene, which extracts columns of genes from supplementary tables. Genes are given as human symbols even where the study used another organism, and not in the table's order.

Genes (94): NIBAN1, SLC9A9, FBXL7, PRKG1, PRKAG2, MAN1A1, LOX, PROX1, PCSK6, DOCK5, SMAD1, TGFBR3, SGIP1, PCLO, CD36, TRMT9B, SLC38A1, RHOJ, STON2, KALRN, MAML2, CERS6, ABI3BP, MSR1, MTUS1, UTRN, PLSCR4, TSHZ2, MYH10, LRRC4C, RALGAPA2, MAGI1, INPP4B, STAB2, MRC1, VAV3, AUTS2, EPB41L2, RELN, ITGA9, ZNF521, DOCK8, C6orf141, EFNA5, STOX2, GAB1, STX7, PPFIBP1, THSD7A, PRR5L, SEMA3A, CHSY3, MPP7, SCN9A, TRPC6, ZFPM2, STK32B, SLC38A2, ADD3, TFPI, GNG12, SEMA6A, LAMA4, PDE1A, ANGPT2, MAP4K5, BMP2K, CCDC102B, EPS15, PKHD1L1, FLRT2, LYN, HIVEP3, IL7, WASF3, RORA, ST3GAL6, RAB11FIP1, PRSS23, KLHL3, MMRN1, GLIS3, PIEZO2, NPAS3, NFIA, SELENOP, GPM6A, PTPRE, SPOCK3, PGM5, NRP2, GAB2, ZDHHC14, PARD6G
Column: 42003_2024_6111_MOESM4_ESM.xlsx-Sheet1-Unnamed_28

Genes (99): SULT1E1, DLL4, THSD7A, PODXL, GRIA2, ATP13A3, DKK2, STOM, EMP3, MGP, GJA5, SMAD7, JAG1, MECOM, TM4SF1, CHL1, JAG2, UNC5B, LTBP1, PTPRM, NR4A1, TMEM100, IFITM1, MAST4, CXCL12, PDLIM5, DUSP1, PCSK5, EFNB2, KCTD12, SLC45A4, FAM107A, TSPAN2, ARL15, MMRN2, MYO1E, PIK3C2B, CLIC3, CXCR4, CLIC4, NOTCH4, EGFL8, IFI27, AQP1, PTPRB, F2R, JAM2, PDE4D, GSN, SULT1B1, PREX2, VEGFC, MYO10, FBLN2, HEY1, NHERF2, SULF1, EXOC6, ST8SIA6, LTBP4, BST2, SRP14, SMAD6, ENTPD1, SRGN, BHLHE40, GLUL, PRND, RAPGEF1, HEG1, NPDC1, SEMA3G, EYS, CRIP1, SERPINE2, FBLN5, ACE, KLF2, SSUH2, IGFBP3, EPAS1, HSPG2, PDE10A, FLT1, ADAMTS6, ID1, PIK3R3, ITPR2, IGF2, ABCC4, SLC8A1, RNASE1, PI16, ARGLU1, PLCG2, EMP1, ELN, PTPRG, GJA4
Column: 42003_2024_6111_MOESM4_ESM.xlsx-Sheet1-Unnamed_29

Genes (100): HMGB2, TYMS, CIT, RRM2, NUCKS1, PCLAF, CDCA2, DIAPH3, SPC25, MCM7, PCNA, KIF22, C21orf58, UBE2T, CENPK, H4C3, ATAD2, AURKB, ASPM, ANLN, CKS1B, NCAPD2, TK1, KIF20A, HMGB3, NUF2, KIF4A, NCAPD3, RAD21, ARL6IP1, CENPU, RAD51AP1, TPX2, KIF23, KPNA2, BUB1, JPT1, HMGN2, UBE2C, TOP2A, KNL1, MAD2L1, DEK, H2AZ2, STMN1, H2AX, UBE2S, CKAP2, KIF2C, H1-5, CENPE, CKAP5, LMNB1, MKI67, CDCA8, HMGB1, CALM2, CKAP2L, CCNA2, NUSAP1, TUBB4B, DLGAP5, RAN, CDC20, ANP32E, APOD, CENPW, CCNB2, CDK1, FOXM1, MIS18BP1, ZWINT, DUT, SMC2, NCAPG, CENPF, BIRC5, CKS2, TUBA1B, H2AZ1, TUBA1C, PTTG1, FBXO5, HMMR, PLK1, H1-3, PRC1, KIF20B, CCNB1, KIF18A, DTYMK, CDKN3, GTSE1, TUBB, NDC80, HMGA1, KIF11, PKHD1L1, PHF19, SMC4
Column: 42003_2024_6111_MOESM4_ESM.xlsx-Sheet1-Unnamed_30

Genes (98): TLL1, UGCG, NFKBIA, CALCRL, NRG3, ENTPD1, BHLHE40, HDAC9, SLCO2A1, PTGIS, EDN1, NRP1, IL1R1, LYST, SH3RF3, SERPINE1, PRKCH, ACKR1, NAMPT, LIFR, SELE, DUSP23, VEGFC, PTPRB, APLNR, EVA1C, RCAN1, ADGRB3, CD74, SORBS2, CYP1B1, PLAT, MMP28, WNK1, MYRIP, MGP, CCL2, PLVAP, TGM2, MT2A, ADAMTS6, PITPNC1, NUAK1, ICAM1, SRPX, CHN1, TSPAN7, GNA14, FLT1, MCTP1, HEG1, ALCAM, TEK, ACTN1, CPE, LEPR, SELP, HILPDA, CEBPD, PTGDS, PKP4, LIMS2, ADGRL3, C7, ACKR3, FBLN2, EMCN, POSTN, IFI27, AQP1, HMCN1, FBN1, ADGRG6, NALF1, VWF, HSPG2, NAV3, RAPGEF4, DNM3, CLU, RNASE1, IGFBP4, FOXO1, NPDC1, CSF3, MADCAM1, CXCL3, RGS5, RAMP3, CXCL1, VCAM1, ZFAND2A, SOX7, HRH1, IL33, SSH1, CCL14, CXCL2
Column: 42003_2024_6111_MOESM4_ESM.xlsx-Sheet1-Unnamed_31

Genes (99): TCIM, KCNJ8, MYLK, RASL11A, MAP3K20, BGN, PCDH18, FAM162B, LGALS1, COL1A2, FOXS1, TAGLN, ADAMTSL3, SLC2A3, ADAMTS5, GPM6B, SPARC, SULT1E1, ID1, INPP4B, MEST, TBX2, ADGRD1, PDE3A, SLIT2, HEYL, ALDH1A2, MYL9, GUCY1A2, MCAM, RFTN1, PLCB1, NOTCH3, ITGA4, OLFML3, ID3, COX4I2, TPM1, HRH2, EDNRA, PTN, SEPTIN4, MYH11, KCNQ5, RASL12, GUCY1B1, LURAP1L, ITGA8, PLAC9, ADAMTS1, RBFOX1, ZFP36, RRAD, ITGA1, TGFB1I1, CRISPLD2, THY1, ATP1B2, ARHGAP42, COXFA4L2, RERG, CD248, TPM2, COL6A3, LPL, ZEB2, ACTA2, LAMA2, LHFPL6, H2AJ, SPON1, CDH6, DLC1, TRPC6, CTNNA3, HSPB2, SEPTIN11, NTRK3, GRP, MYO1B, GPX3, EGFL6, SDC2, MOCS1, ARHGAP6, MGP, MFGE8, CTSC, HIGD1B, ANXA6, PCOLCE, LRRTM4, RGS5, SEMA5A, PDGFRB, CALD1, PPP1R14A, ZFP36L1, CNNM2
Column: 42003_2024_6111_MOESM4_ESM.xlsx-Sheet1-Unnamed_32

Genes (98): CES1, GPNMB, BSG, FABP4, CTSD, OAZ1, ALDOA, CXCL16, IFI27, CAPG, GRN, CD63, LGALS3, HLA-DQA1, CCL18, ATP6V1F, CTSB, NUPR1, PNPLA6, MARCO, APOC1, HLA-C, FBP1, CYBA, VAMP8, BCAP31, CTSC, HLA-DRB5, SERPING1, FCGRT, LGALS3BP, PDLIM1, ALDH2, VAT1, CD52, GPD1, PLAAT3, HLA-A, C1QC, TNFSF13, MGST3, C1QA, PTMS, APOE, BLVRA, ACP5, HLA-DRB1, MCEMP1, AQP3, COMT, CD9, PLD3, LGALS9, PEBP1, TUBA1B, AKR1C3, IFI30, ALOX5, CD151, TSPO, C1QB, GPX4, IFI6, FN1, CRIP1, FTL, HLA-DPA1, SERPINA1, ANXA2, HEXB, CD68, TYROBP, FABP5, RBP4, APOC2, CYP27A1, HPGD, CA2, CSTB, UBB, SCD, GCHFR, PLBD1, TMSB4X, TGM2, LY6E, HLA-DPB1, LRPAP1, VSIG4, GRINA, HLA-DRA, GAA, PRDX1, HLA-DQB1, MS4A4A, HLA-DMA, CD74, LTA4H
Column: 42003_2024_6111_MOESM4_ESM.xlsx-Sheet1-Unnamed_33

Genes (96): INHBA, MT1E, MARCO, LMNA, AKR1C3, CXCL5, IFI6, CSF1, CSTB, SERPINA1, LYZ, MT1F, TNF, FABP4, LPL, HLA-DRB1, LSAMP, CCL18, SCD, TREM1, HLA-DQB1, GLDN, LY6E, HLA-DRA, CAPG, PPARG, CD52, FN1, VSIG4, ANXA2, RBP4, CD9, C1QB, APOE, OLR1, C1QA, CD68, CRIP1, TUBA1B, C1QC, MSR1, APOC1, CA2, HLA-DQA1, GSN, PLD3, NUPR1, ACP5, RGCC, MT2A, HLA-C, LTA4H, CYP27A1, SERPING1, TGM2, PLAAT3, UBB, FABP5, MCEMP1, RND3, CD81, GRN, ALDH2, PDLIM1, GAA, ANXA5, CXCL16, MT1M, LGALS3, FABP3, THBD, MMP19, MGST3, APOC2, ALOX5, BSG, CD151, CTSD, VMO1, ALDOA, GPD1, PNPLA6, HLA-DMA, CD74, FBP1, GCHFR, PLIN2, LGALS3BP, FTL, AQP3, TSPO, IFI27, MT1G, MT1X, VAT1, CES1
Column: 42003_2024_6111_MOESM4_ESM.xlsx-Sheet1-Unnamed_34

Genes (98): GCHFR, MT-CYB, FABP3, PRR13, FCER1G, SKP1, MT2A, PSMA6, MGST1, IFI30, ZNF706, C1orf162, NPC2, C1QB, ATP5MK, GSTP1, MS4A7, NME2, FTH1, LDHB, GLRX, MT-CO2, CSTA, HPGD, HBG2, APOC1, CALM1, TOMM5, RGCC, TXN, NDUFB4, RNASEK, UQCRQ, TBCA, MYL6, SELENOP, MGST3, ATP6V1F, GNG5, RPS27L, MICOS10, RHEB, COX17, SRP14, PDLIM1, MYL12A, CCL18, ATP6V0E1, AKR1C2, ATP5F1E, H2AZ1, MCEMP1, S100A11, HINT1, LGALS3, MT-ND2, RPL39, CSTB, MT1G, FABP5, COX7A2, FN1, NDUFA1, SNX3, FDX1, FTL, SEC61B, NUPR1, POMP, COX5A, S100A10, COX6C, SEC61G, RBP4, NOP10, SNX10, BBLN, ATP6V1G1, GPNMB, UQCR11, MSR1, ATP5PF, APOC2, ELOB, FBP1, COXFA4, APOE, TMEM258, S100A6, RPS13, PEBP1, OST4, FABP4, SPCS1, B2M, SERF2, ALOX5AP, CD9
Column: 42003_2024_6111_MOESM4_ESM.xlsx-Sheet1-Unnamed_35

Genes (94): PHLDA2, SERPINB9, PLEK, IER3, TNF, KYNU, CCL4, LCP2, CYP1B1, ANPEP, NFKBIA, ICAM1, CDKN1A, ATP2B1, AQP9, GRAMD1A, G0S2, SRGN, TRAF1, TNFAIP3, NFKBIZ, TNIP1, NLRP3, IL1A, IL6, CCL4L2, PLAUR, COXFA4L3, KMO, HSPE1, CXCL2, THBS1, EHD1, IL1B, EIF4E, EREG, AREG, TNIP3, FNDC3B, CXCL3, BTG1, WTAP, HSPA6, SOD2, ETS2, CCL20, CXCL8, SLAMF7, TNFAIP8, CCL2, CTSL, SERPINB2, BAG3, IL1RN, EMP3, ADM, THBD, PTGS2, GPR84, ATP13A3, CCL3, MARCKS, PNRC1, PNP, TNFAIP6, SLC39A8, NAMPT, PPP1R15A, MAFB, IRAK2, HSPA1A, CXCL1, DUSP2, KDM6B, HILPDA, PHLDA1, ZP3, NFKB1, SPP1, CD44, PPIF, CCRL2, DNAJB1, SNX9, SLC25A37, TIMP1, CCL3L1, NINJ1, PIM3, FTH1, BCL2A1, DUSP6, HMOX1, MAP2K3
Column: 42003_2024_6111_MOESM4_ESM.xlsx-Sheet1-Unnamed_36

Genes (96): PADI4, SAMSN1, ANTXR2, CMTM2, S100A9, PROK2, SLC45A4, HP, CDA, IFITM2, USP32, S100A8, ALPL, LIMK2, RALGAPA2, CYSTM1, FPR1, PTPRJ, MBOAT7, IL1R1, S100P, DYSF, ACSL1, MNDA, MAP4K4, RIPOR2, BASP1, MYO1F, RGL4, LCN2, ALDH1A2, GAB2, ARHGAP26, IL1R2, SELL, MAPK14, LYN, SLC25A37, TMEM154, NIBAN1, PRKCB, H2AC6, ARHGAP15, TOM1, SMCHD1, FCGR3B, CAMP, CD177, NAMPT, XPO6, LITAF, TMEM71, PLXNC1, KCNJ15, TNFRSF10C, PGLYRP1, IFITM1, NCF1, CSF3R, MMP9, DENND5A, TECPR2, SRPK1, WDFY3, ANXA3, CEACAM1, OLFM4, MEGF9, LTF, CSGALNACT1, ST6GALNAC3, G0S2, RNF24, S100A12, RNF149, BCL6, CXCR2, MGAM, AGTPBP1, DOCK5, ECE1, CYRIB, SYNE1, AQP9, SORL1, MCTP2, FNDC3B, GLT1D1, RAB27A, GCA, PGS1, IGF1R, PFKFB3, MXD1, ADGRG3, FCAR
Column: 42003_2024_6111_MOESM4_ESM.xlsx-Sheet1-Unnamed_37

Genes (100): TKT, DUSP2, SERPINB9, LYST, POU2F2, ZFP36, ASGR1, EREG, GCH1, LST1, CYBB, LILRB1, RNF144B, LYN, C5AR1, SSH2, RIPOR2, AP1S2, JUNB, VSIR, S100A9, CD48, AREG, DENND1A, HRH2, ADGRE2, PTPRC, MNDA, VAMP5, MAP3K1, CD36, CTSS, NR4A1, S100Z, WARS1, LILRA5, AIF1, NFKBIA, CORO1A, DOCK2, SULF2, IFITM3, FGL2, TYMP, COTL1, CALHM6, C19orf38, TIMP1, ZEB2, APOBEC3A, NOTCH2, WAS, LSP1, DPYD, CUX1, IRAK3, TNFRSF1B, ATP1B3, PLCB1, UTRN, DMXL2, FYB1, PRELID1, ASGR2, RTN1, LILRA2, HCK, LRRC25, LILRB2, EXT1, NACA, TRAPPC5, RPS9, PRKCA, LGALS1, FCN1, MPEG1, LILRA1, CYRIA, THBS1, CFP, TESC, CD14, LIMD2, LRRK2, PTPRE, SMAP2, FYN, ZDHHC20, ITGB2, TNFSF13B, FGR, NLRP3, VCAN, RBP7, MTSS1, SLC25A6, LYZ, PAPSS2, CD300E
Column: 42003_2024_6111_MOESM4_ESM.xlsx-Sheet1-Unnamed_38

Genes (100): CCR7, FLT3, GPR157, CYTIP, RUNX3, ITGA4, HLA-DQA2, AREG, ADAM28, KIF2A, CD86, SYNGR2, RNASE6, WDFY4, RGS10, REL, PEA15, PLD4, RALA, HLA-DPB1, CLIC2, CREM, IL7R, CPVL, CDKN1A, DUSP4, IRF4, HLA-DQA1, ETV6, DOCK10, RAMP1, FSCN1, VOPP1, CCL17, HBG2, MTHFD2, HDAC9, FCGR2B, ADAM19, LSP1, DAPP1, HLA-DPA1, RFTN1, IL4I1, ATF5, NR4A2, FNBP1, CST7, UVRAG, SLC38A1, CD1C, CST3, CD1E, SLC8A1, ETV3, PPP1R14A, AUTS2, MARCKSL1, INSIG1, BIRC3, GZMB, STK4, LY75, TRAF1, HLA-DQB1, PPA1, GPAT3, CLEC10A, RASSF4, BHLHE40, S100B, KDM2B, EBI3, ARL4C, CXCR4, CALCRL, CSF2RA, HERPUD1, CIITA, MEF2C, LGALS2, PKIB, CCSER1, PTPN1, IDO1, HLA-DRB5, NUB1, MCOLN2, HLA-DRA, ID2, RGS1, GPR183, CD74, CD83, MALT1, FCER1A, SERPINB9, LAMP3, NR4A3, CCL22
Column: 42003_2024_6111_MOESM4_ESM.xlsx-Sheet1-Unnamed_39

Genes (100): IQGAP2, RGL1, MAF, RNASE1, NAIP, FCHSD2, AOAH, AFF3, FRMD4A, PRKCA, SLC16A10, DENND1A, ELMO1, LSAMP, F13A1, LGMN, ST6GAL1, CD36, RUNX1, DISC1, ATP8B4, SLCO2B1, STARD13, MEF2C, SLC9A9, ADAP2, ARHGAP18, TBC1D5, CD163L1, SLC8A1, STAB1, COLEC12, PLTP, CD163, SNX29, CSF1R, SNX6, CYFIP1, MS4A6A, DISP1, MERTK, MAN1A1, NRP2, QKI, TRPS1, MARCHF1, LRMDA, SASH1, GPR34, FCHO2, BMP2K, PLXDC2, FHIT, MTSS1, ITSN1, ENPP2, FMN1, DMXL2, DIP2B, CYBB, ABCA1, SPRED1, ZEB2, ITPR2, MRC1, TNS3, EPB41L3, MS4A4E, NRP1, CR1, RBM47, SLC40A1, PDGFC, ITGA9, DAB2, SFMBT2, TBC1D22A, WWP1, MS4A4A, FRMD4B, RBPJ, DOCK10, FMNL2, TBC1D14, ANKS1A, CD14, DAPK1, AFF1, LYVE1, UBE2E2, TCF12, MGAT5, CLTC, FOXN3, UTRN, LPAR6, FOLR2, RASSF4, MGAT4A, SELENOP
Column: 42003_2024_6111_MOESM4_ESM.xlsx-Sheet1-Unnamed_40

Genes (97): CENPE, ATAD2, SMC2, MT-ATP8, DEK, HMGB1, DUT, H2AZ2, DIAPH3, ASPM, EZH2, TYMS, VCAN, RETN, ANP32B, CKS1B, BUB1, HMGN1, CDK1, RRM2, H3C2, EBF1, SMC4, NUCKS1, RNASE2, NCAPG, CBX5, HELLS, HMGB2, CDC20, DEFA3, HMMR, PCLAF, PRC1, AFF3, NASP, STMN1, CCNB2, FANCI, CDKN3, KPNA2, HP1BP3, TUBB, H1-3, ANLN, H1-2, KIF20B, CENPF, PTTG1, HMGN2, CENPP, CDCA8, KCNQ5, MKI67, MPO, TUBA1B, PRTN3, CKAP5, LMNB1, RAD21, IGLL1, ANP32E, H4C3, PRKCA, BACH2, KNL1, TOP2A, HMGA1, NSD2, MCM7, HNRNPA2B1, PTMA, HNRNPA1, KIF11, ATP8B4, CKAP2, MZT2B, GTSE1, TPX2, CD24, NUSAP1, KIF14, CLSPN, H2AZ1, AZU1, ARL6IP1, PDE4D, MIS18BP1, NCAPG2, UBE2C, H1-4, H1-5, DNMT1, BIRC5, CCNB1, TMPO, LBR
Column: 42003_2024_6111_MOESM4_ESM.xlsx-Sheet1-Unnamed_41

Genes (95): XCL2, PLEK, GTF3C1, LAIR2, FLNA, ID2, APOBEC3G, CST7, CXCL8, IFITM1, KLRD1, NKG7, EFHD2, SH3BGRL3, SCGB3A1, C12orf75, GZMH, CCL4L2, ISG20, PAXX, B2M, KIR3DL1, KLRC4, HSPA6, HOPX, KIR3DL2, CMC1, HLA-C, PRF1, CCL3, TIGIT, KLRC2, HBB, S1PR5, FCGR3A, NR4A2, KIR2DL3, BPIFB1, RSPH1, ITGB2, CYBA, SFTPC, LYAR, GZMB, XCL1, KLRF1, CIMIP1, KLRG1, GZMA, IFNG, LITAF, MATK, SCGB3A2, MYL12A, SH2D2A, GNLY, TYROBP, KLRC3, SLPI, CLIC3, GZMM, CHST9, SCGB1A1, DUSP2, GSTA1, AGR2, FCRL6, CAPS, HLA-E, KLRK1, SLA2, RAB29, PLAAT4, ADGRG1, ARL4C, CD3E, CCL4, S100A4, PRR13, CCL5, IFITM2, AGR3, HLA-F, SPMIP6, CTSW, GSTP1, TUBA4A, HCST, WFDC2, KLRB1, ABI3, CD7, FGFBP2, S100A6, BHLHE40
Column: 42003_2024_6111_MOESM4_ESM.xlsx-Sheet1-Unnamed_42

Genes (96): PFN1, PRSS23, CCND3, PXN, HCST, CDC42SE1, DOK2, HSH2D, IGFBP7, KIR2DL3, PSMB10, MATK, KIR3DL2, CCL4, KIR2DL4, GNLY, RHOC, ZAP70, PLAC8, ARPC2, NCR1, LSP1, LAIR2, FGFBP2, FCRL6, KLRF1, PTGDS, CARD16, CTSW, IFITM1, BIN2, SH2D2A, HAVCR2, RAC2, TTC38, CYBA, S1PR5, KRT86, AKR1C3, CTSD, KLRC1, SLA2, LPCAT1, ADGRG1, SELPLG, HLA-E, IL2RB, KLRD1, PLAAT4, SPON2, GZMA, SASH3, PRF1, GZMH, CHST12, KIR2DL1, GZMM, XCL2, EFHD2, KLRB1, CCL4L2, IFITM2, CD7, CLIC3, MYOM2, FCER1G, HLA-F, ABI3, MAP3K8, NCR3, ITGB2, APMAP, TYROBP, CST7, CCL3, TMIGD2, PLEK, CD160, KIR3DL1, GZMB, CORO1A, HLA-B, CMC1, FGR, SH2D1B, CD300A, AREG, DIP2A, HLA-C, CX3CR1, NKG7, FCGR3A, HOPX, CD247, SPN, LIMD2
Column: 42003_2024_6111_MOESM4_ESM.xlsx-Sheet1-Unnamed_43

Genes (100): SPARC, FBLN1, SERPINH1, GPC3, MYH10, THBS1, NR4A1, TYMS, EGR1, MAD2L1, DNAJB1, ZFP36L1, MEST, COL5A2, CCN2, IGF2, H4C3, DUT, LAMA4, PHGDH, TCEAL9, CNN3, UBE2C, H1-1, PCOLCE, HMGB1, CDK1, CCBE1, H2AZ1, HOXB5, VCAN, MFAP4, TOP2A, FOS, TPM2, CCL2, TPM1, CDH11, COL3A1, NFIB, RBP1, H1-0, TMEM98, NREP, SPARCL1, HSPA1B, CALD1, COL6A2, CKS2, CCND1, HMGB2, HSPA1A, CDK4, ADGRB3, PTTG1, BEX3, TUBA1B, MARCKS, CENPF, FAM162B, HMGN2, MEOX2, LUM, ADH1B, COL1A1, RARRES2, CCN1, PCLAF, HSPB1, PLAC9, MFAP2, RRM2, TUBB, MARCKSL1, COL6A3, LGALS1, POSTN, RANBP1, DCN, SULT1E1, SELENOP, RAB34, ROBO2, ID1, OLFML3, STMN1, NME4, MDK, PTN, H1-5, AKAP12, FN1, PTMS, MAGED2, ID3, TMSB15A, COL1A2, COL6A1, TCF21, A2M
Column: 42003_2024_6111_MOESM4_ESM.xlsx-Sheet1-Unnamed_44

Genes (100): KLRB1, ICOS, UBC, PTGER4, JUN, BTG1, STING1, COTL1, TNFAIP3, ARHGDIB, CREM, MT2A, PNP, CDKN1A, GNA15, TNFRSF25, PRNP, DPP4, SLC2A3, LAPTM5, ZFP36, TNF, LST1, MPZL3, CD3D, CCL20, TRAT1, AHNAK, LMNA, JUNB, TNFRSF18, MT1X, TNFRSF4, PBXIP1, RBPJ, TPT1, PLIN2, GATA3, CD3E, PBX4, CD5, FOSB, VIM, CD69, AQP3, SLAMF1, CAMK4, KLF6, CRIP1, RHBDD2, G3BP2, EML4, FLT3LG, PER1, BIRC3, CD82, JAML, PPP1R15A, DUSP1, ANXA1, FOS, CD40LG, LTB, S100A4, NFKBIA, ADAM19, CD6, PLP2, MYADM, PHLDA1, TAGLN2, TSC22D3, IL7R, CITED2, CCR6, CD52, RGS1, CD2, SARAF, CD44, IL4I1, SPOCK2, RPLP1, CXCR4, CAPG, LEPROTL1, TENT5C, RGCC, ITM2A, CSRNP1, CXCR6, DDIT4, DUSP4, FXYD5, BATF, IL32, ZFP36L2, GSTK1, S100A10, GPR183
Column: 42003_2024_6111_MOESM4_ESM.xlsx-Sheet1-Unnamed_45

Genes (95): TSC22D3, CD3E, HLA-DQB1, EZR, RGCC, COTL1, LIME1, HCST, MYADM, CD6, TENT5C, CD3G, CD8A, ARHGDIB, SPOCK2, NCOR2, CRIP1, ITM2A, CXCR4, HLA-DPB1, HLA-DRB1, PDCL3, RPL36AL, THEMIS, MCL1, TUBA4A, CD44, YPEL5, BTG1, CRTAM, CXCR3, IL32, LCK, CD5, ZNF683, DUSP4, ADGRE5, UBC, S100A4, RGS1, PTPRCAP, HLA-B, RPS29, IL10RA, CREM, ZFP36L2, MT1X, S100A10, CD2, NIBAN1, CD8B, DUSP2, TMSB4X, CORO1A, VIM, HLA-DRB5, TAGLN2, SLC7A5, SH3BGRL3, PLP2, PGK1, GABARAPL1, SARAF, G3BP2, LMNA, XCL1, CCL5, TNFAIP3, SRSF7, APOBEC3G, IDS, TGFB1, RPS27, OASL, PDCD1, PBXIP1, LAG3, LSP1, RUNX3, CD52, ZFP36, CD99, HLA-C, GZMK, FAM177A1, MT1E, LEPROTL1, GZMH, HLA-A, TSPYL2, ANXA1, AHNAK, SRRT, CD3D, HLA-DPA1
Column: 42003_2024_6111_MOESM4_ESM.xlsx-Sheet1-Unnamed_46

Genes (99): RPLP0, EEF2, RPS12, FLT3LG, JUNB, NOSIP, SESN3, EEF1B2, RPL8, RPS19, TCF7, EEF1A1, RPS29, LTB, RPL34, LEPROTL1, RPS8, CD3D, TAF4B, EEF1G, RPS9, RPS27, PABPC1, RPL38, RPL13, RPL22, NELL2, RPL14, AQP3, SOCS3, RPS18, RPS16, RPS28, FAAH2, GSTK1, RPL30, CD2, RPL18A, MAL, RPL10, RPS27A, NOP53, RPS13, CAMK4, RPS14, CD28, CD52, RPL4, RPL37, OXNAD1, RPL3, CD3E, RPL32, RPS21, CD5, RACK1, PIM2, RPLP2, NACA, RPL29, RPL11, GIMAP7, FYB1, RPL28, RPS25, GIMAP5, RPS4X, TNFRSF4, ARID5A, LEF1, RPL18, FXYD5, CD27, RPS6, TPT1, KLF2, TMEM123, CCR7, IL7R, RPL39, RPL12, RPL35A, RCAN3, RPSA, RPS3A, RPL9, RPL19, RPL36, RPL36A, RGS10, SARAF, LDHB, RPS5, RPL10A, SELL, RPL5, RPS15A, RPS23, ICOS
Column: 42003_2024_6111_MOESM4_ESM.xlsx-Sheet1-Unnamed_47

Genes (100): PTPN12, PLCL2, LRBA, NCOA1, ARB2A, CEMIP2, PLCB1, FBXL17, CBLB, RASA3, PDE4D, CELF2, FOXN3, ARAP2, GNG2, CYRIB, CLASP1, RABGAP1L, ZSWIM6, SMYD3, AOAH, SYNE1, CDK17, PDE7A, CMIP, STAT4, BNC2, ESYT2, SIK3, CHST11, SFMBT2, SLC38A1, KCNQ5, ARID1B, LDB2, KDM6A, YES1, PDGFD, AUTS2, CD38, VAV3, PTPRJ, NCAM1, CD247, PPM1L, PTPRC, PPP1R16B, RUNX1, FYN, VPS13B, CARD11, UTRN, STK39, AGPAT4, MCTP2, PITPNC1, FNDC3B, PLEKHA2, SSH2, PTPN22, LPP, KANSL1, PLCG2, PIP4K2A, ZEB2, PYHIN1, RALGAPA1, ARHGAP15, CNOT6L, LINGO2, TGFBR3, PPP3CA, SKAP1, HELZ, ITGA4, PRKCH, ARHGAP26, ZFAND3, MAPRE2, TOX, SYTL3, KLF12, ATP8A1, ARL15, DOCK10, PARP8, C1orf21, JAZF1, ANKRD44, MBNL1, TNRC6B, ADAMTS17, ZBTB20, NCALD, TXK, JARID2, IQGAP2, SAMD3, RASA2, TFDP2
Column: 42003_2024_6111_MOESM4_ESM.xlsx-Sheet1-Unnamed_48

Genes (90): HLA-DQA2, CD74, NCOA3, CYBB, CD22, HLA-DQA1, GAB1, SNX29, BLNK, ZCCHC7, TCF4, CD24, HLA-DRB1, HBG2, RUBCNL, IRF4, MZB1, RCSD1, WDFY4, MGAT5, ST6GAL1, NIBAN3, IFI30, NCF1, HERPUD1, BACH2, PCDH9, SWAP70, KHDRBS2, MEF2C, H1-2, HLA-DMA, SOX4, HLA-DPA1, BANK1, HLA-DRB5, FCRL1, ALOX5, PAX5, PLD4, TCL1A, SMIM14, GPR183, CD79B, CD37, TMEM131L, STX7, LY86, CD38, PHACTR1, HLA-DRA, ARPP21, SPIB, IRAG2, H2AC6, BLK, MME, MAN1A1, FCRLA, JCHAIN, CD40, SYNGR2, ARHGAP24, CD79A, PIP5K1B, HLA-DMB, GNG7, ACSM3, RALGPS2, FOXP1, CD19, UBE2E2, HLA-DPB1, CIITA, EBF1, MS4A1, SYK, CST3, FCHSD2, PLEKHG1, VPREB3, HLA-DQB1, SSBP2, CD83, NFKBID, HDAC9, AFF3, STRBP, HVCN1, BCL11A
Column: 42003_2024_6111_MOESM4_ESM.xlsx-Sheet1-Unnamed_49

Genes (94): MGAT5, RBMS1, PRKCA, DPYD, UTY, MLLT3, EXOC4, TIAM1, ADAM19, ARHGAP15, TCF12, SFMBT2, COG5, ARID1B, TRPS1, PARP8, RAPGEF6, FOXP1, PHTF2, ARHGEF7, HERC1, ZBTB20, ELMO1, CAMK4, DOCK10, PDE3B, SKAP1, IKZF2, BICDL1, PPP3CA, MAML2, PIP4K2A, SIK3, BACH2, LDLRAD4, PLCL1, DOCK2, HIVEP2, RHOH, CMSS1, CDC14A, TOX, ITK, RORA, BCL11B, MAP3K5, TMEM131L, PAG1, THEMIS, NIBAN1, BCL2, LRBA, ANK3, ATXN1, CASK, GPRIN3, SMYD3, FAAH2, STAG1, ZEB1, RPS6KA5, FNBP1, KIT, ICOS, CEP85L, JMJD1C, CBLB, TNIK, PAN3, KLF12, EML4, PACS1, ANKRD44, LPP, FOXN3, FUT8, ARL15, DENND4A, IMMP2L, PHACTR2, FOXO1, PDE7A, CD96, ANKRD28, CDC42SE2, IL7R, CD44, MBNL1, CHST11, INPP4B, RUNX2, SERINC5, LEF1, SMCHD1
Column: 42003_2024_6111_MOESM4_ESM.xlsx-Sheet1-Unnamed_50

Genes (100): PTMS, NDC80, CDCA2, TOP2A, GTSE1, CKS2, CKAP2, CDCA3, CKAP2L, CCNB1, MAD2L1, CDK1, SACK1D, CENPF, DCN, H2AX, TUBB, TUBA1B, CKS1B, COL3A1, H1-4, H1-3, HJURP, HMGN2, BUB1, ID3, NUF2, KIF4A, KIF20A, DLGAP5, GPC3, KIFC1, HMGB1, KIF11, DIAPH3, BEX3, KIF20B, H1-1, KIF14, CKAP5, CDCA8, PTTG1, CENPW, BIRC5, NCAPG, CCN1, NUSAP1, PLK1, CDKN3, ANLN, ASPM, H4C3, SMC4, NREP, TMSB15A, MARCKS, TYMS, NUCKS1, RRM2, KPNA2, FBXO5, AURKB, STMN1, FN1, VCAN, CENPE, KIF23, PIMREG, HMGB2, TUBA1C, MDK, EGR1, RBP1, CDC20, MKI67, COL1A2, H3C2, KIF22, TMPO, TROAP, KIF2C, UBE2C, UBE2T, SULT1E1, SGO2, LGALS1, LUM, TPX2, PRC1, HMGB3, PCLAF, H2AZ1, CCNB2, RACGAP1, KNL1, CCNA2, H1-5, ARL6IP1, PSRC1, RAD21
Column: 42003_2024_6111_MOESM4_ESM.xlsx-Sheet1-Unnamed_51

Genes (94): LMNA, HLA-A, CORO1A, FXYD5, TYMP, CCR6, PBXIP1, CCR8, LDLRAD4, IL2RA, SELL, TSC22D3, ARPC1B, LAG3, PHLDA1, PIM3, CXCR6, P2RY10, CTSA, F5, HPGD, BIRC3, ARHGDIB, SLAMF1, CD4, TNFRSF1B, PHTF2, STING1, TNFRSF9, RGS1, CD5, GK, PKM, CD27, YWHAB, RHOH, CCR4, CTLA4, PLP2, RGS10, CD3D, LAT, CD3E, SPOCK2, ARID5B, FOXP3, CD52, RHOG, CXCR3, UCP2, HLA-B, CRIP1, DUSP4, ZC3H12D, IL32, TNFRSF4, PIM2, GBP2, NCOR2, CORO1B, TNFRSF18, AQP3, LAYN, CD70, FAS, CMTM6, TIGIT, DUSP16, GAPDH, LIME1, PMAIP1, IKZF2, GLRX, TBC1D4, STAM, ICOS, UGP2, FLT3LG, UBC, S100A4, TAGLN2, CD2, SNX9, LTB, MAST4, LGALS3, GBP5, COTL1, TNFRSF25, RHBDD2, CD28, ENO1, BATF, CARD16
Column: 42003_2024_6111_MOESM4_ESM.xlsx-Sheet1-Unnamed_52

Genes (96): DLC1, PTGS2, RUNX1, CPM, SEMA4A, CSF1, RGS2, TPSB2, HDC, CLC, CTNNBL1, FCER1A, GAB2, CPA3, ATP8B4, TAFA2, MS4A2, IL18R1, GATA2, BATF, VWA5A, CLU, FOSB, ENPP3, LMNA, TRIO, FCER1G, CD82, ITGAV, RHEX, PAG1, CST3, NFKBIA, RAPGEF2, SLC24A3, AREG, VIM, NLK, SAMSN1, ALOX5AP, IL3RA, MCTP2, KIT, RFX2, CD9, PDLIM5, LTC4S, SLC18A2, FAM107B, BMP2K, ACSL4, ANKRD28, ZNF704, EXT1, LRMDA, TPSAB1, TPSD1, FER, MITF, CALB2, HPGDS, ALOX5, GLUL, BACE2, RGS13, CTSG, TUBA1A, ACER3, SLCO2B1, SGK1, RAB27B, FTH1, STXBP5, GNAQ, GCSAML, FDX1, ABCA1, NFKBIZ, PALM2AKAP2, BIRC3, HPGD, GALC, ELL2, PRG2, ADGRE2, TNIK, ELMO1, CAPG, ANXA1, IL33R, TBXAS1, CD44, GBE1, NFKB1, LGALS3, DUSP6
Column: 42003_2024_6111_MOESM4_ESM.xlsx-Sheet1-Unnamed_53

Genes (97): P2RY6, HLA-DRB5, NCF1, AREG, POLB, SPIB, CST3, LDLRAD4, BCL11A, PHEX, HLA-DQA1, HLA-DRA, IRF8, FHIP1A, WDFY4, RNASET2, NR4A3, GPR183, TAMALIN, PTPRS, CORO1C, CYBB, TSPAN13, EGLN3, CD74, CTSB, GZMB, SULF2, ITM2C, SLC15A4, LRRC26, FCHSD2, N4BP2L1, SERPINF1, SOX4, PLD4, GRN, RNASE6, SMIM3, INPP4A, TCL1A, MPEG1, RHEX, THEMIS2, CCDC88A, ETV6, PTCRA, LILRB4, CLEC4C, NR3C1, PPP1R14B, CSF2RA, GNA15, MS4A6A, HLA-DMA, C12orf75, HLA-DRB1, CRYM, AFF3, IRF7, TXN, FCER1G, RUBCN, MYBL2, NIBAN3, DERL3, GAS6, APP, HLA-DPB1, UGCG, HLA-DPA1, RUNX2, LILRA4, CCDC50, SEC61B, ZFAT, NPC2, SCT, SNX9, LAMP5, MZB1, IRF4, SMPD3, JCHAIN, HLA-DQB1, MAN2B1, MEF2C, RGS2, PTGDS, COBLL1, PLAC8, IL3RA, TCF4, CUX2, SEL1L3, HIVEP1, TGFBI
Column: 42003_2024_6111_MOESM4_ESM.xlsx-Sheet1-Unnamed_54

Paper: PMC11001898 (part 2 of 2)
